Paper: PMC13535105
Source: Rummagene, which extracts columns of genes from supplementary tables. Genes are given as human symbols even where the study used another organism, and not in the table's order.

Column: develop-153-205769-TableS3.xlsx-Gene_lists_mid_late_hRPE-Gene
Genes (1096): FMNL2 TRMT10C SMAP1 SDHAF2 MIER1 DLG1 SNTA1 SURF1 SEC14L2 ZNF24 STARD4 DAAM1 CPT1A FLYWCH1 KIFAP3 GMCL1 SLC30A10 DMXL1 TOB1 PKIG EPAS1 BCR C6orf89 AARS1 IDI1 TMEM192 EIF3A GAP43 GAB1 KCNQ4 NUDT2 SEMA4A EFR3B ZBTB18 GEN1 AIMP1 ACP6 LSM10 ITSN1 HTRA1 TPM1 LYRM2 DIS3L2 SLC20A1 CCDC50 ZBTB20 PDGFRB DDAH1 SCD GCN1 TAF12 ZMAT3 ENPP2 PEAK1 HDAC11 SHOC2 PI4K2A FLAD1 PDGFA SH3D19 FAM161A RAB5A C1QBP ARFGEF1 UTRN TCF7 SRPK1 COBLL1 ALS2 MBNL1 BRD4 TRAPPC4 DNTTIP2 MAP2K1 MIDEAS FGF2 TMEM37 RCBTB2 PNPLA4 MTCL1 PNKP HAAO OTUD5 EPS15 TMEM9B DCTD SIL1 OPCML NINJ1 SLC12A2 SUPT6H DUSP4 SMCO4 LRRC47 PPARA LPGAT1 DPP6 CGNL1 ARIH1 ECSIT CRK PDE6B ATP6V0E1 PTP4A3 UNC119 GNB3 SRA1 TAF9 LSR MEPCE AGPAT3 FAM193A SH3GLB2 CALCOCO2 FUT8 INO80D LTBR PARD6B TCEAL3 RABGAP1L SELENOW UBR4 CPNE8 FAM124A ZNF493 N4BP1 SLC16A8 ITSN2 SFT2D1 TULP4 ST6GALNAC2 TOR1AIP2 SMOX BABAM2 CTNND2 SMIM1 THOC7 GPX3 PDZD8 SNX27 HACD3 TBC1D9B PRR14L UXS1 KIAA1958 RNASE1 HMOX2 CCDC186 THAP7 LRPAP1 PRRX1 POP7 TXLNA EFEMP1 MT-ND4 EMSY KEAP1 FNBP1 NAA20 RPS4Y1 MYO7A BCAR1 SCARB1 PTPA ARPC2 FTO UBXN6 ANKRD13D STX7 RPAP2 CHMP3 ZZZ3 PDXK VEGFA RBCK1 ITPR1 ARHGEF10 PAIP2 ARFGAP2 ABCF3 PLEC AP1B1 KIF3B HES1 ARHGAP29 MAP3K1 MRPL34 DCUN1D5 STX4 USE1 KCNJ13 GIGYF2 STX5 HIPK3 IQCE MXD4 SCAI SETD3 RALBP1 GULP1 CAPZB PLTP CAPN1 NAT10 NFASC LAIR2 SPTBN2 PIGK C19orf53 GTPBP4 PHLPP2 RAB6B CMSS1 PLEKHB2 TCEA2 INSIG1 CTBS KRT18 FUNDC2 TMEM141 PFDN1 CLDN19 FOXO3 OPTN PPM1B LPP NUCLEOLIN CRISPLD1 AP1M1 TIMP1 TLCD4 MRPS34 PPP1R16A CCDC85B NFIA ANXA11 FBLN2 GSTM4 ITGAV HACL2 TIMM10 NEO1 FADS1 ARHGAP17 ITGB8 EIF4G3 FLRT2 PLCB4 FZD8 ISCA1 CXCL14 TOR1AIP1 LIN7C VAT1L XYLT1 MORN1 AMOTL1 GPRC5C SPAG9 RNF150 HK1 ANK2 TRIP11 ARL6IP1 AHNAK RSF1 SOX12 F2R MAN1C1 GSTP1 KIAA1217 TPRN ERMN RETREG3 MCC AEBP2 ARFRP1 PTPN4 INAFM1 FBXO3 COL8A1 C19orf25 COXFA4 AAK1 MAN1A2 NAV3 GPR108 HAX1 VGLL4 SIAH1 DDA1 TRIM36 NNT RASSF4 ITGA6 HES4 ZBTB43 CFAP97 TCF25 SEC63 TIMM17B ABCA1 CCBE1 RNF20 SMU1 PPIC LIPG MRPL16 HMGCS1 DCP2 FUOM BASP1 CALM1 ASB6 ANXA6 DDX41 AKT2 PITPNA OAT CCDC80 ZSCAN18 EXTL3 SPCS1 PNPLA3 MED8 SULF1 PDLIM5 RAB21 STXBP2 TOB2 STAT3 TDRP PLD5 ZFYVE27 MAPKAP1 PIGX RDH10 SORBS2 SGK3 MRPL50 PRDM16 WWC2 HERC1 RPRD2 ERO1A SCAND1 MT-ND6 ZNF580 SOX5 CAPN2 MSRB3 TRAF3IP2 RLBP1 NRBP2 UHMK1 CNTN1 CCNT1 BCAS2 GSN SMC6 MAN1B1 RAB3IP PGAP6 MACO1 SFRP5 MRPS12 ADGRL1 ARMC9 SNTB2 RELA LHFPL2 KLHDC10 COX5A ZZEF1 INTS1 CYP20A1 CLOCK GLUL GCSH CAP2 SYNE1 LMO1 ARHGEF10L PCDH17 EXOSC6 DMD KMT2C PAK1IP1 BTC PURA TTC3 COL8A2 THUMPD1 LRAT CYP27A1 MRPL13 WDR13 TTC5 PQBP1 ABL2 TIMP3 MEAK7 C1QTNF6 PRKAR1B SAV1 TMEM254 PIGS NDUFA3 TSPO LRRC20 RRAGA SH3KBP1 FGFR2 TYRP1 GRAMD2B COX11 HDAC5 ETFB MYG1 IRS1 IQGAP2 ANK3 PNPLA6 OSTM1 DOCK5 RRBP1 IQGAP1 LSAMP MET ZBTB38 DNAJB2 RPE65 PARD3B YME1L1 ZC3H7A NBEA ZNF875 NT5DC1 DIS3L MPP2 CDH3 PKNOX2 ST3GAL6 SAR1B FGD4 HADH MED29 YTHDF1 SREBF1 KANK1 STRIP2 DYNLT3 REEP5 CRX LRP2 VPS18 RORA RBBP6 B9D1 NTRK2 EDIL3 GON4L CHCHD6 ALDH5A1 FSTL1 TSSC4 COL4A3 NCOR2 CHSY1 CHRNA3 ADTRP STARD9 CYP4V2 GPR107 PPFIBP1 GCLC SEZ6L2 BNIP3 MTRES1 TNS3 NEDD4L NME3 GOPC FLOT2 ACO1 SLC6A12 BAZ2A MIB2 NPFFR1 RRP1 ASAP1 ITIH5 TBC1D5 SMOC2 AP1G1 DYNLL2 LRP6 SLC11A2 INTS6 MYO10 CRYL1 TAGLN2 CHCHD3 FAM107A SELENOT AKAP9 FBXW5 ACOT11 ITPK1 COX6B1 SOSTDC1 NOTCH2 EAPP RHOBTB3 PARM1 ILDR2 OGDH ATG13 NLK RTCB ARFGEF2 MBTPS2 BCAP31 DENND1A IGFBP5 NDUFB6 ACTR3 ZNF92 SLC16A14 PRKACB ING1 MRPS16 PDS5B PLEKHA2 ARL3 MEGF9 PHYHD1 MKLN1 CSF1R ZFTA ASMTL KLHL28 TTLL4 POLR2K PTPN13 ZFYVE21 MT-ND4L GMPR2 ARPC4 MAGT1 RANBP17 AKT3 EBNA1BP2 NBEAL1 CBX6 SIAE MT-ND5 ITGB1BP1 TACC1 CNPY3 KIAA0930 ZNRD2 USP47 ITPRID2 ADRA2C CZIB RREB1 TBC1D1 RDH5 CYFIP2 RHOB CAPNS1 PRKAR2A PER3 SLC35A1 PLEKHB1 CLYBL PSMD2 MYO1C PDLIM3 BMP4 RUVBL2 PSMD12 THUMPD3 ARL4C NFIX BIRC7 MFAP3L ITGB5 DIAPH2 ADI1 GOLGA7 TMEM72 ATP9A DCDC2 CELSR2 ATP1B2 ISCA2 FUCA1 SCRIB TRIM56 SF3B5 CRTAC1 KRT8 COMMD1 CKB STAMBP MPHOSPH6 ALDH1A3 MTMR14 NADSYN1 ME3 VPS25 CPQ IQSEC1 ARHGAP35 FYB2 ITM2A TMEM132A TECPR2 NCKAP5 CLU TTR GLUD1 TET1 SBDS PTP4A1 PPP4R3B ALG3 APP HERPUD1 TFRC CDKN1B RBMS3 SMARCC1 PRKCQ LPCAT1 NACC2 MDN1 PCF11 TMEM170A SLK ZMAT1 SNX18 MYO1E MT-ND3 SYNGR1 CHD8 MPC2 RPF2 WFDC1 EPB41L1 ECHDC2 APEH EZR CDK12 SLC26A7 FZD6 ADAMTSL3 ACSL3 NOG PRSS23 C1QTNF4 BCO1 TSR2 CITED4 SLC16A1 SUCLG2 CCDC91 SGMS1 STON2 PAF1 KIF3A RBP1 KATNA1 KIF13A TF BNIP2 DDRGK1 LTBP3 ADIPOR1 ODF2L NENF DOCK7 MGST2 AKAP12 CLEC11A BRD3 CTDSP1 CDKN1C METRNL OSBPL10 ZNF106 PRPF6 CDC42SE2 DNAJB12 MTSS1 PTN SNF8 IFNGR1 NTPCR COPA DHTKD1 NIN UBAP1L SEC22C FHIT CSPG5 WDR18 PLEKHA5 ABCC5 GOLGA8A SCAMP3 PCP4 ZYG11B TLCD5 LIMCH1 DOCK1 BTBD7 IP6K1 FAM221A RGL1 MRPS15 FBLN5 ZNF577 ERCC2 SASH1 PAG1 PELP1 BMP6 NFIC UBN1 MAP3K11 PPIG FAM91A1 C1orf122 AKR7A2 AKAP6 CYB5R3 SYNJ2BP SND1 APOO TENM2 CYP2W1 CSRNP3 TMEM223 CNKSR3 CCSER2 PEA15 LMO4 TCEAL4 PPP1R13B VMP1 MVD MMUT IBTK HYCC1 CLMB TCTA CNGB3 SLC22A8 SOX4 GEMIN7 SEMA3C NUDT16 TMEM117 GLT8D1 FGFR3 GTF2F2 COL4A4 NCAM2 GPATCH2L SYNJ1 ARPC1B TBC1D10B AUTS2 KDM4B FAM20C SHANK2 INPP5K SLC16A3 CCS POLR2L ABCF1 COMMD8 NMT2 MARK3 FADS2 MAPKAPK3 AMPD2 WWP2 SLC5A3 GNG7 CREM GADD45B CD59 FBXW11 CGN BBX SLC39A12 GALC NDRG2 FURIN SOD2 AMD1 PTGR3 SERINC3 ZMAT2 FAM50A ARSA CRELD2 RNF187 TIMM10B GNS MT2A LYPLAL1 FBXW4 MICOS13 ABHD2 TLK2 BMP7 TAX1BP1 CIB1 EXOC3 GOT2 HOMER1 ABHD14B ACSS1 ADPGK BCL2L1 CYBA PTPRZ1 KIF1C HSPB8 GEM OTX2 SERPING1 TMEM160 WIPF2 ACYP2 MSRB2 KIF21B SCARA3 TAPBP DMAP1 SQLE RDX GATD1 COPS7A PLAC9 RHBDD2 CLIP4 CUEDC1 CWC25 RNF212 PCDH18 HEBP1 NECAB1 PNMA8A ZNF358 DSTYK EXOSC7 SNAP29 MAN2A1 ASB13 CPLANE1 CST3 DUSP3 FGF12 MT-ATP6 ZBTB4 MT-ATP8 SSH1 GALK1 GFM1 PLPP2 GFPT1 TLNRD1 FRZB BMP8B GPM6B TMEM98 ABCA4 DBI MMP15 PDE4DIP SLIT2 IFI27L1 R3HCC1 WWC3 CHST3 CNDP1 VASN GTF2H5 SMARCA4 FREM2 AVPI1 RGN GDPD5 ABCA7 GSTM3 FKBP2 WDR82 EXOSC4 CDC42BPB IRF3 COL9A3 EZH1 STIM2 WFIKKN2 PRAP1 SLC40A1 PTEN APC NAPB CCND1 B3GALT6 ALDH3B1 NF1 NDUFA6 HLA-B LAP3 ALDH6A1 LDLR SLC4A5 ENTREP1 OGDHL ZC3H13 GOLM1 PRRC2C CHD2 ATP6V1H NFE2L1 C9orf78 SLC9B2 PHLDA1 PTGDS LAMB1 LRP8 ZDHHC6 PTPN1 WASF2 ANXA2 SAT1 ANKRD54 SESN3 TBC1D9 SLC45A4 ATP13A2 THOP1 UQCC5 SLC33A2 RFTN1 KIF1A ABCA5 PCNX1 RGR CACFD1 ASH1L AJUBA SKIL TRPM7 DNPEP FAM13A SLC6A13 FOS UBE2E2 CFDP1 CHP1 ATP2B2 MRPL57 CLTB EBP DNAJC10 DUSP6 PIP4P2 PNISR PTPN14 PLAAT3 TECPR1 NCKAP1 IDH3B NEK6 RORB MARVELD1 ARHGAP18 H2BC21 NICOL1 MAP4K4 TMEM120A RNPC3 SFRP1 CTSV BAIAP2L2 MSN OGFOD1 ZNF385D PLCE1 DLG3 RIPOR1 CLIC6 MTDH PRKCB MAP9 TTYH1 APOLD1 ZNF362 PPCS UACA ABCD3 ASB8 GTF3A OSBPL2 TAOK3 GALNT11 IRF2BPL PBXIP1 MFSD2A EPM2AIP1 B4GALT1 AFF1 MCAM TMEM208 WWTR1 TSLIG3A MMAB HSD17B4 VTI1B ZNF385A NUDT3 SLC25A4 FLNA MPHOSPH10 CTSO KLHDC8B HSD17B8 B3GAT3 TUBB4B CD82 LARS1 BEX2 SDHAF3 COX6C DKK3 TBL3 JMY GOSR1 VPS13D PMEPA1 S100A16 HMGCR USP33 CEP68 ACTN4 LAMB2 AFDN SMPD1 RAB29 MYLIP MAP1B NDUFB10 SOX9 CHPF SCAMP5 IDH3G EVL SMARCA2 RPL36AL GALNT10 PACSIN2 RBM26 YWHAG ZNF652 GDF11 UBE2M COL16A1 RBM47 IFTAP BEST1 FOSB ARSD SPG11 SRP19 PPFIBP2 DCTN6 GPRASP3 LRRN1 IFI27L2 BCAT1 SLC30A9 FBXL5 FBXO17 SLC6A20 FRMD4A DR1 RNF213
